Paper: PMC9846556
Gene lists read by software from the paper's tables and supplementary files (Rummagene). Names were converted to human gene symbols, whatever the organism studied; row order is not kept.

Column: Table_2.docx-0-Hgnc_symbol
Caption: Hypoxia genes from the literature are listed in **Supplementary Table 2**  Click here for additional data file
Genes (34): GNAI1, BNIP3, MRPS17, SACK1B, PGAM1, HIF1A, NDRG1, CA9, KCTD11, CDKN3, BNC1, P4HA1, TPI1, TUBB6, ADM, SDC1, HK2, FOSL1, ENO1, SLC16A1, ACOT7, MIF, KRT17, HILPDA, LDHA, VEGFA, DCBLD1, ALDOA, ANLN, COL4A6, ANGPTL4, PGK1, SLC2A1, MRGBP

Column: Table_5.xlsx-Sheet2-Unnamed_1
Caption: regulate the immune activity of claudin-low breast cancer, the expression of checkpoint genes ( **Supplementary Table 5**)  Click here for additional data file
Genes (26): CCL5, CLEC4C, KLRC1, BACH2, IDO1, EVI2B, DDX4, CXCL10, ITM2C, HLA-E, CD8A, PMCH, CD4, IL12RB2, GPR146, BTLA, PDCD1, CD2, CCL17, PRF1, B2M, CMA1, CD1A, IFNG, CCL16, CD83

Column: Table_5.xlsx-Sheet2-Unnamed_2
Caption: regulate the immune activity of claudin-low breast cancer, the expression of checkpoint genes ( **Supplementary Table 5**)  Click here for additional data file
Genes (24): TMPRSS6, LAIR2, CD38, SELP, KLRF1, MS4A2, VSIR, CD68, LAMP3, GZMA, CD226, HLA-A, CCL22, CXCL13, CD1E, TBX21, LAG3, BANK1, PLAT, HSD17B11, CXCR3, CD19, TPO, IFIT1

Column: Table_5.xlsx-Sheet2-Unnamed_3
Caption: regulate the immune activity of claudin-low breast cancer, the expression of checkpoint genes ( **Supplementary Table 5**)  Click here for additional data file
Genes (21): KDM6B, CTLA4, AHR, TPSAB1, HLA-C, CCND1, BLK, CLEC5A, CCL1, TAP1, TGFBR2, CD209, IFIT2, GZMB, CD27, CXCR5, SMAD2, CD160, CTSC, CD8B, THEMIS2

Column: Table_5.xlsx-Sheet2-Unnamed_4
Caption: regulate the immune activity of claudin-low breast cancer, the expression of checkpoint genes ( **Supplementary Table 5**)  Click here for additional data file
Genes (16): CCL13, MEGF9, CXCL2, CD28, CD244, IL3RA, CYBB, STAT4, BTLA, GLYR1, IFIT3, TNFRSF9, CXCL10, CXCR6, LAPTM4B, LGMN

Column: Table_5.xlsx-Sheet2-Unnamed_5
Caption: regulate the immune activity of claudin-low breast cancer, the expression of checkpoint genes ( **Supplementary Table 5**)  Click here for additional data file
Genes (14): HLA-DQB1, ICOS, PLAUR, MNDA, TFRC, GATA3, FUCA1, CD274, CCL14, CXCL13, CD79A, CD40LG, CD38, IRF7

Column: Table_5.xlsx-Sheet2-Unnamed_6
Caption: regulate the immune activity of claudin-low breast cancer, the expression of checkpoint genes ( **Supplementary Table 5**)  Click here for additional data file
Genes (16): CTLA4, ICOS, CXCL9, NLRP12, CD80, IRF8, HLA-DQB2, CD79B, IL26, TGFBR3, F5, AIM2, GPNMB, RNF145, ISG20, IL12RB2

Column: Table_5.xlsx-Sheet2-Unnamed_7
Caption: regulate the immune activity of claudin-low breast cancer, the expression of checkpoint genes ( **Supplementary Table 5**)  Click here for additional data file
Genes (15): IL11RA, FCRL1, GNLY, PADI4, TIGIT, LILRA4, HAVCR2, MX1, LTA, HS3ST2, MMP7, NETO2, PDCD1LG2, HLA-DQA2, SLAMF1

Column: Table_5.xlsx-Sheet2-Unnamed_8
Caption: regulate the immune activity of claudin-low breast cancer, the expression of checkpoint genes ( **Supplementary Table 5**)  Click here for additional data file
Genes (15): HLA-DQA1, KLRD1, SELL, PHEX, FCRL3, LGMN, GZMB, TIGIT, CSF2, ICAM1, CCL11, MX2, TNFRSF18, ADAT2, LAG3

Column: Table_5.xlsx-Sheet2-Unnamed_9
Caption: regulate the immune activity of claudin-low breast cancer, the expression of checkpoint genes ( **Supplementary Table 5**)  Click here for additional data file
Genes (14): TNFRSF25, HVCN1, MX2, RSAD2, CD70, MMP9, LAIR1, IFNG, IRF4, HLA-A, IL4I1, CHST2, PLD4, TRANK1

Column: Table_5.xlsx-Sheet2-Unnamed_10
Caption: regulate the immune activity of claudin-low breast cancer, the expression of checkpoint genes ( **Supplementary Table 5**)  Click here for additional data file
Genes (13): PTCRA, IL33, TNFSF10, TM4SF19, TIGIT, CTLA4, HLA-DMA, PRKCQ, RALGPS2, TNFRSF4, CXCL9, IL12A, TNFSF9

Column: Table_5.xlsx-Sheet2-Unnamed_11
Caption: regulate the immune activity of claudin-low breast cancer, the expression of checkpoint genes ( **Supplementary Table 5**)  Click here for additional data file
Genes (8): HLA-DOB, CXCL12, ANXA1, NFE2L3, ICOSLG, IL12B, TNFRSF8, FCRL5

Column: Table_5.xlsx-Sheet2-Unnamed_12
Caption: regulate the immune activity of claudin-low breast cancer, the expression of checkpoint genes ( **Supplementary Table 5**)  Click here for additional data file
Genes (8): SIRPG, LIMA1, HLA-DRB1, KIR3DL1, IRF1, TLR2, TNFRSF9, CXCL10

Column: Table_5.xlsx-Sheet2-Unnamed_13
Caption: regulate the immune activity of claudin-low breast cancer, the expression of checkpoint genes ( **Supplementary Table 5**)  Click here for additional data file
Genes (8): BMPER, TNFSF14, LPXN, PLA2G2D, HFE, IL1R2, CD86, PRF1

Column: Table_5.xlsx-Sheet2-Unnamed_14
Caption: regulate the immune activity of claudin-low breast cancer, the expression of checkpoint genes ( **Supplementary Table 5**)  Click here for additional data file
Genes (7): PDCD1, ICOS, BMP8A, HLA-B, ITGA2, STAT1, IL2RG

Column: Table_5.xlsx-Sheet2-Unnamed_15
Caption: regulate the immune activity of claudin-low breast cancer, the expression of checkpoint genes ( **Supplementary Table 5**)  Click here for additional data file
Genes (7): MX1, TBX21, LAIR1, HLA-DRB5, CCL5, HSDL2, CXCL11

Column: Table_5.xlsx-Sheet2-Unnamed_16
Caption: regulate the immune activity of claudin-low breast cancer, the expression of checkpoint genes ( **Supplementary Table 5**)  Click here for additional data file
Genes (6): LCK, HTATIP2, HMOX1, HLA-DOA, IL21R, TNFRSF8

Column: Table_5.xlsx-Sheet2-Unnamed_17
Caption: regulate the immune activity of claudin-low breast cancer, the expression of checkpoint genes ( **Supplementary Table 5**)  Click here for additional data file
Genes (6): HLA-DPB1, TNFSF15, TRAF3IP3, IL17B, FKBP1A, CD276

Column: Table_5.xlsx-Sheet2-Unnamed_18
Caption: regulate the immune activity of claudin-low breast cancer, the expression of checkpoint genes ( **Supplementary Table 5**)  Click here for additional data file
Genes (6): TNFRSF14, TNFRSF9, HLA-DRA, TIRAP, TIGIT, CD86

Column: Table_5.xlsx-Sheet2-Unnamed_19
Caption: regulate the immune activity of claudin-low breast cancer, the expression of checkpoint genes ( **Supplementary Table 5**)  Click here for additional data file
Genes (5): MAL, CCR8, IDO2, IL33, ILF2

Column: Table_5.xlsx-Sheet2-Unnamed_20
Caption: regulate the immune activity of claudin-low breast cancer, the expression of checkpoint genes ( **Supplementary Table 5**)  Click here for additional data file
Genes (5): LILRB1, CD276, PTGES, LTA, CX3CR1

Column: Table_5.xlsx-Sheet2-Unnamed_21
Caption: regulate the immune activity of claudin-low breast cancer, the expression of checkpoint genes ( **Supplementary Table 5**)  Click here for additional data file
Genes (6): TNFRSF12A, DOK2, CCR8, HLA-F, SLC35F2, CD40

Column: Table_5.xlsx-Sheet2-Unnamed_22
Caption: regulate the immune activity of claudin-low breast cancer, the expression of checkpoint genes ( **Supplementary Table 5**)  Click here for additional data file
Genes (6): HLA-G, CD6, TNFRSF4, SCARB1, TNFSF12, IL21R

Column: Table_5.xlsx-Sheet2-Unnamed_23
Caption: regulate the immune activity of claudin-low breast cancer, the expression of checkpoint genes ( **Supplementary Table 5**)  Click here for additional data file
Genes (6): AHCYL1, CD14, TNFSF14, CSF3, HLA-DMB, PAG1

Column: Table_5.xlsx-Sheet2-Unnamed_24
Caption: regulate the immune activity of claudin-low breast cancer, the expression of checkpoint genes ( **Supplementary Table 5**)  Click here for additional data file
Genes (6): BLNK, TNFSF4, LAX1, SOCS2, HHLA2, HLA-DPA1

Column: Table_5.xlsx-Sheet2-Unnamed_25
Caption: regulate the immune activity of claudin-low breast cancer, the expression of checkpoint genes ( **Supplementary Table 5**)  Click here for additional data file
Genes (5): BMP3, ETV7, IFIT3, PLEK, CD244

Column: Table_5.xlsx-Sheet2-Unnamed_26
Caption: regulate the immune activity of claudin-low breast cancer, the expression of checkpoint genes ( **Supplementary Table 5**)  Click here for additional data file
Genes (5): RETNLB, BCL2L1, CD274, CX3CL1, PIK3CD

Column: Table_5.xlsx-Sheet2-Unnamed_27
Caption: regulate the immune activity of claudin-low breast cancer, the expression of checkpoint genes ( **Supplementary Table 5**)  Click here for additional data file
Genes (5): HAVCR2, RRAGB, SLAMF1, IFIT2, BMP5

Column: Table_5.xlsx-Sheet2-Unnamed_28
Caption: regulate the immune activity of claudin-low breast cancer, the expression of checkpoint genes ( **Supplementary Table 5**)  Click here for additional data file
Genes (5): XCL1, CXCR2, ISG15, ACSL4, CD27

Column: Table_5.xlsx-Sheet2-Unnamed_29
Caption: regulate the immune activity of claudin-low breast cancer, the expression of checkpoint genes ( **Supplementary Table 5**)  Click here for additional data file
Genes (5): TNFRSF10D, CHRNA6, BTLA, OAS2, GPR171

Column: Table_5.xlsx-Sheet2-Unnamed_30
Caption: regulate the immune activity of claudin-low breast cancer, the expression of checkpoint genes ( **Supplementary Table 5**)  Click here for additional data file
Genes (5): XCL2, LGALS9, BATF, BMP2, REL

Column: Table_5.xlsx-Sheet2-Unnamed_31
Caption: regulate the immune activity of claudin-low breast cancer, the expression of checkpoint genes ( **Supplementary Table 5**)  Click here for additional data file
Genes (5): TBX21, OAS3, LAX1, TMIGD2, CXCL14

Column: Table_5.xlsx-Sheet2-Unnamed_32
Caption: regulate the immune activity of claudin-low breast cancer, the expression of checkpoint genes ( **Supplementary Table 5**)  Click here for additional data file
Genes (5): CD44, CCL28, ADPRH, CD2, CD28

Column: Table_5.xlsx-Sheet2-Unnamed_33
Caption: regulate the immune activity of claudin-low breast cancer, the expression of checkpoint genes ( **Supplementary Table 5**)  Click here for additional data file
Genes (5): PPARG, CD48, CD53, TNFRSF4, CXCL3

Column: Table_5.xlsx-Sheet2-Unnamed_34
Caption: regulate the immune activity of claudin-low breast cancer, the expression of checkpoint genes ( **Supplementary Table 5**)  Click here for additional data file
Genes (5): TNFRSF25, BMP6, ANKRD10, BST2, KLHL6

Column: Table_5.xlsx-Sheet2-Unnamed_35
Caption: regulate the immune activity of claudin-low breast cancer, the expression of checkpoint genes ( **Supplementary Table 5**)  Click here for additional data file
Genes (5): CD274, CCL21, SLAMF6, CD40LG, OAS1

Column: Table_5.xlsx-Sheet2-Unnamed_36
Caption: regulate the immune activity of claudin-low breast cancer, the expression of checkpoint genes ( **Supplementary Table 5**)  Click here for additional data file
Genes (5): ADORA2A, CXCL9, CD40, NOX1, CASP1

Column: Table_5.xlsx-Sheet2-Unnamed_37
Caption: regulate the immune activity of claudin-low breast cancer, the expression of checkpoint genes ( **Supplementary Table 5**)  Click here for additional data file
Genes (5): LY75, CCL23, PLA2G2A, VTCN1, SIT1

Column: Table_5.xlsx-Sheet2-Unnamed_38
Caption: regulate the immune activity of claudin-low breast cancer, the expression of checkpoint genes ( **Supplementary Table 5**)  Click here for additional data file
Genes (5): IFIT1, CD160, IL6, TNFRSF4, NPTN

Column: Table_5.xlsx-Sheet2-Unnamed_39
Caption: regulate the immune activity of claudin-low breast cancer, the expression of checkpoint genes ( **Supplementary Table 5**)  Click here for additional data file
Genes (5): TNFRSF18, IFITM3, CD79A, SSTR3, CD44

Column: Table_5.xlsx-Sheet2-Unnamed_40
Caption: regulate the immune activity of claudin-low breast cancer, the expression of checkpoint genes ( **Supplementary Table 5**)  Click here for additional data file
Genes (5): IL17RD, GRSF1, CD247, TNFSF18, IL1RN

Column: Table_5.xlsx-Sheet3-Unnamed_1
Caption: regulate the immune activity of claudin-low breast cancer, the expression of checkpoint genes ( **Supplementary Table 5**)  Click here for additional data file
Genes (10): RALGPS2, BANK1, CD79B, BACH2, BLK, HVCN1, FCRL1, BTLA, CD79A, FCRL3

Column: Table_5.xlsx-Sheet3-Unnamed_2
Caption: regulate the immune activity of claudin-low breast cancer, the expression of checkpoint genes ( **Supplementary Table 5**)  Click here for additional data file
Genes (259): CXCL2, CCL5, IL17RC, TNFSF13, TNFRSF6B, TNFSF15, IL23R, CXCL17, IFNA4, IL17REL, IL16, CCL23, TNFSF12-TNFSF13, IL31RA, IL32, IL18BP, TNFRSF11A, CXCR2, CXCL10, BMPR1A, CSF2, IL21R, TNFRSF10D, CCL3, TNFSF13B, TNF, CCR4, IFNA21, IL17RE, TNFRSF25, TIPE1, IL1RAPL2, CCL17, IL38, CCL24, IL34, IL1RAPL1, TNFRSF10A, BMP2K, CCL15, CCL3L3, IL2, IL17F, TNFRSF1A, IL27, IFNAR2, IL6R, TGFBR3, CXCL14, IL13RA1, TNFSF11, IL17D, TNFSF12, TNFRSF17, CXCL3, IL17B, IFNA13, CCL19, TNFRSF21, CCR10, CSF3R, TNFRSF10C, TNFRSF10B, IL17A, IL12RB2, BMP7, CCR2, IL20RB, TNFRSF19, EPOR, IL10, IL20, HACL2, IFNA7, IL36R, TGFBI, CX3CR1, IL17C, TNFAIP3, IFNA10, IL33R, CCL4L1, IFNA17, CXCR5, IFNA8, IL23A, CCL4, IFNA16, IL6ST, CCL2, TGFB1, TNFRSF9, TNFSF4, TGFBR1, BMP8A, TNFRSF12A, ILDR1, CXCL16, IL1RN, TNFAIP6, CCL22, TNFRSF13B, IL4I1, BMPER, CXCL5, IL9R, IL13RA2, IFNA14, CXCL1, IL11, IFNE, IL18, CCR7, TIPE2, CXCL11, CCL20, BMP1, CCL26, CSF1R, IL36A, TGFB3, TGFB1I1, IFNGR2, IL17RD, CCL3L1, TGFA, IL1R1, TIPE3, BMP2, IL10RA, CCL27, BMP5, IL7, ILF2, BMPR2, IL22RA2, BMP4, IL3, CCL18, CCR6, BMP8B, TNFAIP1, CCR8, CCL14, CSF3, TGFBRAP1, IFNL2, IL21, TNFRSF14, IFNA2, IFNW1, IL13, IL26, CXCL9, CCL21, CCR3, TGFB2, TNFRSF18, CCRL2, IL6, IL19, IL17RB, TNFAIP2, IFNLR1, IL15, IL7R, IFNAR1, TNFSF14, CCR9, IL18R1, IFNG, IL27RA, IL24, TNFRSF4, IL1R2, ILF3, IL5RA, IL1B, IL31, TNFRSF13C, TGFBR2, BMP3, CCL25, CCL8, CCL16, TNFSF9, CCL11, IL12RB1, CSF1, BMP10, IL11RA, IL1RAP, IFNL3, TNFAIP8, IL12A, IFNA5, EPO, CSF2RB, BMP15, IL2RB, IFNB1, IL2RG, IL25, CXCL8, IL12B, IL3RA, IL22, CXCR6, BMPR1B, TNFRSF1B, IL15RA, IL18RAP, CCL7, CXCL6, IL37, ILK, TNFRSF8, IL5, CXCR1, CCL13, CX3CL1, NOCT, IL36RN, IL36G, TPO, IL17RA, IFNA6, BMP6, IL33, CXCL13, IFNGR1, IL2RA, IL9, IFNA1, IL4R, IL1A, IL4, IL36B, ILKAP, XCL2, TNFSF8, CCL1, CXCL12, CXCR3, IL20RA, CXCR4, CCR1, TNFRSF11B, CCR5, IFNL1, TNFSF10, ILDR2, CCL28, CSF2RA, IL22RA1, IL10RB, XCL1, IFNK, TNFSF18

Column: Table_5.xlsx-Sheet3-Unnamed_4
Caption: regulate the immune activity of claudin-low breast cancer, the expression of checkpoint genes ( **Supplementary Table 5**)  Click here for additional data file
Genes (47): CD80, TNFRSF25, TNFSF15, CTLA4, PDCD1LG2, CD40, CD276, CD86, CD48, CD200, TNFRSF4, CD28, IDO2, HHLA2, ICOS, VTCN1, TNFRSF9, CD160, IDO1, NRP1, CD244, CD70, TIGIT, TNFSF9, CD27, CD274, TNFSF4, TMIGD2, LAG3, ICOSLG, ADORA2A, BTLA, BTNL2, TNFSF18, CD40LG, PDCD1, TNFRSF14, TNFRSF18, HAVCR2, CD44, LAIR1, CD200R1, TNFRSF8, TNFSF14, KIR3DL1, LGALS9, VSIR

Column: Table_5.xlsx-Sheet3-Supplementary_Table_5_List_of_the_gene_sets
Caption: regulate the immune activity of claudin-low breast cancer, the expression of checkpoint genes ( **Supplementary Table 5**)  Click here for additional data file
Genes (20): HLA-DRB5, HLA-DPB1, HLA-DOB, HLA-DPA1, HLA-E, HLA-G, HLA-DQA2, HLA-F, HLA-DQB1, HLA-DRB1, HLA-DQA1, HLA-DRA, HFE, HLA-C, HLA-A, HLA-DMA, HLA-DMB, HLA-DOA, HLA-DQB2, HLA-B

Column: Table_5.xlsx-Sheet3-Unnamed_9
Caption: regulate the immune activity of claudin-low breast cancer, the expression of checkpoint genes ( **Supplementary Table 5**)  Click here for additional data file
Genes (15): IL12A, CCL5, CD8B, IRF1, CD19, IFNG, CXCL9, CXCL10, GZMB, IL12B, GNLY, CXCL13, PRF1, STAT1, TBX21

Column: Table_5.xlsx-Sheet3-Unnamed_10
Caption: regulate the immune activity of claudin-low breast cancer, the expression of checkpoint genes ( **Supplementary Table 5**)  Click here for additional data file
Genes (9): LGMN, CLEC5A, CD68, FUCA1, TM4SF19, MMP9, CYBB, GPNMB, HS3ST2

Column: Table_5.xlsx-Sheet3-Unnamed_13
Caption: regulate the immune activity of claudin-low breast cancer, the expression of checkpoint genes ( **Supplementary Table 5**)  Click here for additional data file
Genes (9): HSD17B11, MNDA, EVI2B, TRANK1, PADI4, MEGF9, SELL, NLRP12, KDM6B

Column: Table_5.xlsx-Sheet3-Unnamed_15
Caption: regulate the immune activity of claudin-low breast cancer, the expression of checkpoint genes ( **Supplementary Table 5**)  Click here for additional data file
Genes (40): MMP7, NOX1, CXCL10, IL1RN, OAS1, ITGA2, CD44, MX2, ANXA1, CD14, OAS2, CD276, PLA2G2A, IFIT3, ICAM1, IFIT1, LGMN, IL33, CXCL9, TIRAP, ISG15, TLR2, PLA2G2D, HMOX1, IFIT2, REL, AIM2, PPARG, PLAUR, BST2, RETNLB, PLAT, MX1, SCARB1, CCND1, BLNK, PTGES, OAS3, TNFRSF12A, IFITM3

Column: Table_5.xlsx-Sheet3-Unnamed_16
Caption: regulate the immune activity of claudin-low breast cancer, the expression of checkpoint genes ( **Supplementary Table 5**)  Click here for additional data file
Genes (10): PLD4, IL3RA, IRF8, CLEC4C, CXCR3, PHEX, PTCRA, IRF7, LILRA4, GZMB

Column: Table_5.xlsx-Sheet3-Unnamed_17
Caption: regulate the immune activity of claudin-low breast cancer, the expression of checkpoint genes ( **Supplementary Table 5**)  Click here for additional data file
Genes (10): TIGIT, HAVCR2, CD244, VSIR, CD160, LAIR1, LAG3, CTLA4, BTLA, CD274

Column: Table_5.xlsx-Sheet3-Unnamed_18
Caption: regulate the immune activity of claudin-low breast cancer, the expression of checkpoint genes ( **Supplementary Table 5**)  Click here for additional data file
Genes (13): ICOS, TNFRSF18, TNFRSF8, CD28, CD226, SLAMF1, CD40LG, TNFRSF9, TNFRSF4, CD2, CD27, TNFSF14, TNFRSF25

Column: Table_5.xlsx-Sheet3-Unnamed_21
Caption: regulate the immune activity of claudin-low breast cancer, the expression of checkpoint genes ( **Supplementary Table 5**)  Click here for additional data file
Genes (8): CD38, TBX21, IL12RB2, STAT4, CTLA4, IFNG, CSF2, LTA

Column: Table_5.xlsx-Sheet3-Unnamed_22
Caption: regulate the immune activity of claudin-low breast cancer, the expression of checkpoint genes ( **Supplementary Table 5**)  Click here for additional data file
Genes (6): CXCR6, LAIR2, PMCH, IL26, GATA3, SMAD2

Column: Table_5.xlsx-Sheet3-Unnamed_23
Caption: regulate the immune activity of claudin-low breast cancer, the expression of checkpoint genes ( **Supplementary Table 5**)  Click here for additional data file
Genes (119): SLAMF6, PRKCB, IL2RG, SASH3, CD53, SIRPG, LCP2, CD3G, FCRL3, IKZF1, CD86, LILRB1, VAMP5, DOCK11, CFH, GIMAP7, IRF4, ICOS, TNFRSF4, ITM2C, CD40, ARHGAP30, INPP5D, LAX1, ARHGAP25, GLYR1, TBX21, HCLS1, SELL, RIPOR2, LCK, CD3E, MS4A6A, EVI2B, CSF2RB, CD52, SIT1, GPSM3, TLR1, CCL5, PLAC8, GIMAP6, TRAT1, CD2, ITGA4, SELPLG, LAT, LPXN, GIMAP4, IL10RA, ITK, CLEC2D, CFHR1, IL7R, CCR2, GZMK, XCL2, IFFO1, STK10, PAG1, MZB1, GPR18, XCL1, LY9, CST7, STAT4, PTPRC, ARHGAP9, TCL1A, CD79A, TBC1D10C, CCR7, PLEK, GIMAP5, CYBB, SLAMF1, PIK3CD, CD8A, KLRD1, CORO1A, IL16, MPEG1, PARVG, FCRL5, MFNG, SPNS1, NCKAP1L, ARHGAP15, CD48, TIGIT, DOCK2, TARP, CD247, GPR171, ACAP1, SH2D1A, PTPRCAP, P2RY8, IL2RB, CD28, CD3D, PVRIG, PAX5, TRAF3IP3, HCST, CD27, KLHL6, THEMIS2, MS4A1, PRKCQ, KLRK1, NLRC3, NCF4, CD6, MAL, CD38, DOK2, F5, FYB1

Column: Table_5.xlsx-Sheet3-Unnamed_24
Caption: regulate the immune activity of claudin-low breast cancer, the expression of checkpoint genes ( **Supplementary Table 5**)  Click here for additional data file
Genes (70): SSH1, ADAT2, CCR8, IL1R2, HTATIP2, ACP5, LEPROT, AHCYL1, NETO2, CTLA4, ADPRH, THADA, TMEM184C, SLC35F2, NAB1, TNFRSF4, TIGIT, LTA, RNF145, CHST2, MAGEH1, SOCS2, NDFIP2, SSTR3, BATF, LAYN, ICOS, PTPRJ, CD274, IKZF2, LAPTM4B, NPTN, FKBP1A, ETV7, GRSF1, JAK1, CSF1, RRAGB, IL1R1, CADM1, CTSC, LY75, TRAF3, LAX1, HSDL2, ENTPD1, TMPRSS6, LIMA1, ZNF282, NFAT5, VDR, CASP1, GCNT1, ZBTB38, ERI1, TNFRSF18, NFE2L3, KSR1, ACSL4, TFRC, TMT1A, CSF2RB, CHST7, BCL2L1, ANKRD10, HS3ST3B1, CD177, IL12RB2, IL21R, CHRNA6

Column: Table_5.xlsx-Sheet3-Unnamed_25
Caption: regulate the immune activity of claudin-low breast cancer, the expression of checkpoint genes ( **Supplementary Table 5**)  Click here for additional data file
Genes (10): DDX4, IFIT3, IFIT1, ISG20, TNFSF10, RSAD2, MX1, MX2, IRF7, IFIT2
